Paper: PMC8989846
Gene lists read by software from the paper's tables and supplementary files (Rummagene). Names were converted to human gene symbols, whatever the organism studied; row order is not kept.

Column: fimmu-13-844657.nxml--Gene_symbol
Caption: ( Figure 4B ). Especially, 27 ISGs play antiviral roles in these ISGs ( **Table 1**)  Antiviral interferon-induced genes in this studylog2 fold changeAPOBEC3BDDX24DDX60IFI6IFIT2IFIT3IFITM1IFITM3ISG12(A)ISG15ISG20MOV10OAS1OAS2OASLPARP12PLSCR1PMLRSAD2SAMHD1SAT1SHISA5TRIM11TRIM14TRIM56ZC3HAV1ZNFX1
Genes (26): PML, DDX60, OAS1, DDX24, SAT1, ZNFX1, TRIM14, ISG20, ISG15, TRIM11, PLSCR1, IFI6, ZC3HAV1, MOV10, RSAD2, SHISA5, IFITM1, TRIM56, IFITM3, IFIT3, SAMHD1, PARP12, OAS2, APOBEC3B, OASL, IFIT2

Column: Table_3.xls-ISGs-Supplemental_Table_3_Shared_Upregulated_Interferon_Induced_Genes_in_Differrent_Groups_24h
Caption: Click here for additional data file
Genes (89): PSME2, TRIM14, TNFAIP6, IRF6, GBP2, PLSCR1, PSMB9, SP110, ISG15, PARP12, RBCK1, TRIM25, CD47, IRF2, WARS1, USP18, TRAF3IP2, DNAJA1, SHISA5, C2, MXD1, IFITM1, PSMB8, OASL, STAT2, TNFRSF1B, CASP8, TRAF1, IRF1, NLRC5, IFI6, RFX5, UBE2QL1, IFIT3, ZC3HAV1, TRIM38, TNFRSF1A, IFI35, IRF9, RICTOR, ISG20, TAPBPL, TRIM21, STAT1, LGALS9, OAS2, DDX60, RNF19B, EHD4, IL15RA, DHX58, SAMHD1, IRF7, NMI, IFIT2, RSAD2, TRAFD1, PML, SAT1, TRIM26, TNFSF13B, UBA7, ZC3H12A, PMAIP1, PLSCR3, GBP1, OAS1, SOCS1, BST2, MAPKAPK2, B2M, PSME1, IFI44L, PSMB10, TRIM11, TAP2, IFITM3, TRIM9, TAP1, APOBEC3B, MAPK8IP2, SERTAD1, TAPBP, DDX24, SLC25A28, TRIM56, CMTR1, ZNFX1, MOV10
